Paper: PMC8298514 (part 7 of 8)
Source: Rummagene, which extracts columns of genes from supplementary tables. Genes are given as human symbols even where the study used another organism, and not in the table's order.

Column: 41467_2021_24813_MOESM25_ESM.xlsx-Sup_Fig_6a-Unnamed_3
Genes (2386): A2ML1, ABCA1, ABCA2, ABCB9, ABCC10, ABCC3, ABHD17A, ABHD17C, ABHD2, ABHD3, ABL2, ABLIM1, ABLIM3, ABR, ABRAXAS2, ACADM, ACAP1, ACAP3, ACKR1, ACOT11, ACP5, ACP6, ACRBP, ACSF3, ACTN1, ACVR1B, ACVRL1, ADAM19, ADAM22, ADAM8, ADAMTSL5, ADAT3, ADCY4, ADD3, ADGRB2, ADGRE5, ADGRG1, ADGRG6, ADI1, ADIRF, ADORA2A, ADTRP, AFDN, AGAP2, AGAP3, AGBL4, AGBL5, AGER, AGPAT3, AGTRAP, AHCYL1, AHNAK, AIF1, AIFM2, AIFM3, AIMP2, AIP, AKAP1, AKAP13, AKAP19, AKAP6, AKAP8, AKNA, AKNAD1, AKR1C3, ALDH3A2, ALDH3B1, ALDH3B2, ALG10B, ALOX15B, ALOX5, ALOX5AP, ALPL, ALX1, AMDHD1, AMN1, AMOTL1, AMOTL2, AMPD3, ANGPTL2, ANK3, ANKDD1A, ANKHD1-EIF4EBP3, ANKRD11, ANKRD13D, ANKRD2, ANKRD40CL, ANKRD55, ANKS3, ANO8, ANP32E, ANXA1, ANXA6, AOPEP, AP1G2, AP1S3, AP2M1, AP3M2, AP5Z1, APAF1, APBA2, APBB1, APBB1IP, APCDD1, APOA2, APOBEC3G, APOBEC3H, APP, APPL1, AREL1, ARF3, ARF6, ARFGAP2, ARFGAP3, ARHGAP1, ARHGAP12, ARHGAP18, ARHGAP22, ARHGAP27, ARHGAP4, ARHGAP45, ARHGAP9, ARHGDIA, ARHGEF1, ARHGEF10, ARHGEF10L, ARHGEF18, ARHGEF2, ARHGEF28, ARHGEF37, ARHGEF39, ARHGEF4, ARID3B, ARL11, ARL4C, ARRB2, ARRDC1, ARRDC2, ARRDC3, ARSJ, ASAH1, ASAP1, ASB6, ASCC2, ASIC1, ASMTL, ASRGL1, ASXL2, ATF7IP, ATG101, ATG14, ATG16L2, ATG4C, ATL1, ATL3, ATM, ATMIN, ATP10D, ATP23, ATP2A2, ATP2B4, ATP2C1, ATP5F1D, ATP5MC3, ATP6AP2, ATP6V0E2, ATP6V1D, ATP6V1E2, ATXN7, ATXN7L3B, AURKB, AUTS2, AVP, B2M, B3GNT8, B4GALNT1, B4GALNT4, B4GALT3, BAAT, BAG3, BAIAP2, BANK1, BANP, BARX1, BAZ2A, BAZ2B, BBS1, BCAT1, BCKDHB, BCKDK, BCL2, BCL2A1, BCL2L13, BCL2L2, BCL6, BCL7A, BCL9, BCO1, BCR, BDH1, BDKRB1, BDKRB2, BEND6, BICDL1, BIN2, BIRC3, BIRC5, BLK, BMAL1, BMF, BNIP3L, BOC, BRCA1, BRD4, BRI3BP, BRIP1, BRME1, BRMS1, BRSK1, BSCL2, BSPRY, BTBD3, BTNL9, BUB1, BUB1B, C11orf24, C11orf91, C12orf76, C16orf86, C1QTNF12, C1S, C1orf115, C1orf116, C1orf162, C1orf74, C2, C20orf204, C22orf23, C2CD4A, C2orf69, C3orf18, C4BPB, C4orf36, C5AR2, C5orf34, C6orf132, C8orf74, C9orf85, CA13, CA4, CAB39L, CACHD1, CACNA2D3, CACNB4, CALHM6, CALML3, CALR, CAMK4, CAMSAP1, CAMSAP3, CAND2, CAPN12, CAPN14, CAPN2, CAPN8, CAPZB, CARS1, CASR, CASS4, CASTOR1, CASZ1, CAV1, CAV2, CAVIN2, CBARP, CBFA2T2, CBS, CBX6, CBX8, CC2D1B, CCDC120, CCDC125, CCDC150, CCDC163, CCDC42, CCDC51, CCDC80, CCDC88B, CCDC88C, CCDC92, CCL2, CCL24, CCL3, CCL3L3, CCL4, CCL5, CCM2, CCNB1, CCND3, CCNF, CCNJL, CCR5, CCR6, CCR7, CCSAP, CD101, CD14, CD164, CD164L2, CD1D, CD2, CD22, CD226, CD247, CD27, CD28, CD300A, CD300LD, CD37, CD38, CD3D, CD3G, CD4, CD5, CD53, CD58, CD6, CD7, CD72, CD79B, CD82, CD83, CD9, CD96, CDA, CDADC1, CDC14A, CDC16, CDC25B, CDC25C, CDC42BPB, CDC42EP3, CDC42SE1, CDC42SE2, CDCA2, CDH20, CDH26, CDH8, CDIP1, CDK1, CDK14, CDK2AP1, CDK5RAP1, CDK6, CDKL5, CDKN1B, CDKN3, CDS1, CDV3, CEACAM1, CEACAM21, CEACAM4, CEL, CELF2, CELF5, CELSR1, CELSR3, CEMP1, CENPA, CENPE, CENPF, CENPT, CEP128, CEP135, CEP295NL, CEP41, CEP55, CEP68, CERCAM, CES3, CFAP263, CFAP91, CFLAR, CFTR, CH25H, CHD2, CHD7, CHD9, CHRAC1, CHRNA9, CHRNB1, CHST11, CHST2, CHST3, CHSY1, CHSY3, CHTF18, CHURC1-FNTB, CIDEB, CIITA, CIMAP2, CIMIP2B, CIROZ, CISH, CIZ1, CKAP2L, CKAP4, CKMT2, CLASRP, CLCA2, CLCN4, CLCN7, CLDN25, CLDN6, CLDN7, CLEC17A, CLEC18B, CLEC2D, CLEC4A, CLIC3, CLIC4, CLIC5, CLIP4, CLK3, CLN6, CLN8, CLPB, CLPSL2, CLSTN1, CMPK2, CMTM6, CNKSR1, CNNM4, CNOT12, CNP, CNTNAP3B, COA6, COA8, COBLL1, COL18A1, COL19A1, COL4A4, COL8A1, COLGALT1, COPS7B, COPS8, CORO2B, CORT, COTL1, COX6B2, COX7A1, CPA4, CPEB4, CPED1, CPNE2, CPNE3, CPT1C, CR1, CR2, CRB2, CRCT1, CREM, CRIP2, CRK, CROCC, CRYBG1, CSF1, CSF2RA, CSF2RB, CSF3R, CSK, CSNK1D, CSNK1E, CSNK1G2, CST7, CTDSP2, CTDSPL, CTH, CTNNB1, CTSB, CTSD, CTSS, CTSW, CTTNBP2NL, CTXN3, CUEDC1, CUX1, CX3CL1, CXCL14, CXCL8, CXCR2, CXCR3, CXCR4, CXCR5, CXCR6, CXXC4, CYB561, CYBB, CYP11A1, CYP1B1, CYP24A1, CYP2D7, CYP2E1, CYP4B1, CYP4F12, CYP4F2, CYP4F22, CYRIB, CYSRT1, CYTH1, CYTH4, CYTIP, DAAM1, DAB2IP, DAD1, DAGLB, DAPK1, DAPK2, DAPP1, DARS1, DAZAP1, DBT, DCAF15, DCAF4, DDAH2, DDB2, DDX19B, DDX39A, DDX6, DEF6, DEGS1, DEGS2, DENND2B, DENND3, DENND5A, DENND6B, DEPDC1, DEPDC7, DEPP1, DERL3, DGCR2, DGCR8, DGKA, DGKQ, DHCR24, DHODH, DHRS7, DHX34, DIABLO, DIO1, DIP2A, DISP2, DIXDC1, DLG3, DLGAP4, DLL1, DLX6, DMAC2L, DMPK, DMRTA1, DMTN, DNAAF19, DNAH10, DNAJA4, DNAJB1, DNAJB2, DNAJB5, DNAJC16, DNAJC25, DNAJC5, DNASE1L3, DNM2, DNM3, DNMT3B, DOCK2, DOCK4, DOCK8, DOK2, DOK3, DOP1A, DOT1L, DPP4, DPYSL2, DRAM1, DRD5, DSCAML1, DSP, DTNB, DTX1, DTX2, DUOX1, DUOXA1, DUSP1, DUSP12, DUSP14, DUSP2, DUSP23, DUSP5, DUSP7, DYNC2I2, DYNLRB1, DYRK2, DYRK4, DZANK1, EBF1, ECE1, ECI2, ECSCR, ECT2, EDDM3A, EDEM1, EDN3, EEA1, EFCAB11, EFCAB14, EGFR, EGR2, EHD3, EHD4, EHF, EID3, EIF2B3, EIF4G1, EIF5B, ELF1, ELMO3, ELOB, EMC3, EMC4, EML3, EML4, EMP1, ENDOU, ENO2, ENOX1, ENPP6, ENSA, ENTREP1, EOMES, EPAS1, EPB41L1, EPCAM, EPHA2, EPHX1, EPHX2, EPHX3, EPN1, EPN2, EPN3, EPS8L1, EPS8L2, ERAP2, ERBB3, ERC1, ERCC1, ERGIC1, ERN1, ERRFI1, ESAM, ESCO2, ESPL1, ESR1, ESRP2, ESRRA, ETS1, ETS2, ETV4, ETV6, ETV7, EVA1C, EVI2A, EVL, EVPLL, EXD2, EXO1, EXOC3, EXOC6, EXOG, EXOSC1, EXOSC7, F11R, F12, F2RL3, F8A1, FABP6, FADS2, FADS3, FAHD2A, FAM107B, FAM110A, FAM111B, FAM117B, FAM131A, FAM135A, FAM193A, FAM193B, FAM20A, FAM20B, FAM228A, FAM241B, FAM25A, FAM25C, FAM47E, FAM53B, FAM76A, FAM9C, FANCF, FANK1, FAR2, FARP1, FARP2, FASLG, FBF1, FBLN1, FBLN7, FBXL12, FBXL14, FBXO2, FBXO25, FBXO31, FBXO34, FBXO5, FBXW10B, FCER1G, FCGR2C, FCGR3A, FCHO1, FCRL3, FDFT1, FEM1A, FER, FFAR4, FGD2, FGD3, FGD4, FGF9, FGFR1, FHIP2B, FHL2, FHOD3, FIGNL2, FITM1, FIZ1, FKBP9, FLII, FLNA, FLT3LG, FLT4, FMNL1, FMNL3, FMO2, FNBP1, FNDC9, FOS, FOSL2, FOXA1, FOXD2, FOXI2, FOXK1, FOXK2, FOXL1, FOXN1, FOXN3, FPR1, FRMD4A, FRMD6, FRY, FSTL3, FSTL4, FTH1, FXYD3, FYB1, FYN, FZD2, GAB2, GADD45A, GADD45G, GADD45GIP1, GAL3ST4, GALE, GALM, GALNT10, GALNT5, GALNT6, GALNT9, GAPDH, GAS2L1, GAS2L3, GATAD2A, GATB, GATD3, GATM, GBP1, GBP6, GCAT, GCNT2, GCOM1, GDF11, GDF7, GDPD3, GDPD5, GET1, GFI1, GGA1, GGA2, GGN, GGT1, GGT6, GGT7, GGTLC2, GHR, GHRH, GHRL, GIGYF2, GINS1, GIT1, GJC2, GLB1, GLB1L3, GLE1, GLIPR1, GLIPR2, GLIS2, GLMP, GLOD4, GLTP, GMEB2, GNAI2, GNAL, GNB2, GNB5, GNG2, GNGT1, GOLGA3, GOLGA7B, GOLPH3, GP6, GP9, GPC1, GPC2, GPD1L, GPER1, GPI, GPNMB, GPR108, GPR137B, GPR150, GPR158, GPR176, GPR20, GPR25, GPR3, GPR35, GPR37L1, GPR62, GPR65, GPR68, GPRASP2, GPT2, GRAMD1A, GRAMD1B, GRAMD1C, GRAMD2B, GRAMD4, GRAP2, GRB10, GRB7, GRIN2A, GRM7, GRN, GSAP, GSDMB, GSN, GSR, GTF2H4, GTF2I, GTF2IRD1, GUCY2D, GULP1, GXYLT2, GZMA, GZMB, H1-1, H1-5, H1-7, H2AC11, H2AC16, H2BC17, H2BC26, H3C12, H3C14, H3C2, H3C8, H4C9, H6PD, HAS2, HAVCR2, HCK, HDAC1, HDAC7, HEATR1, HEATR3, HEATR6, HECA, HECTD1, HELB, HENMT1, HERPUD1, HES2, HEXD, HEY1, HILPDA, HIP1R, HK1, HK2, HKDC1, HLA-DOA, HLA-DOB, HLA-DPB1, HLA-DQA1, HLA-DRA, HLA-F, HLF, HLX, HMGB1, HMGB3, HMSD, HNRNPF, HNRNPM, HNRNPUL1, HOOK1, HOPX, HORMAD1, HOXA10, HOXA2, HOXA3, HOXA4, HOXB2, HOXB3, HOXB7, HOXC10, HOXC4, HOXC6, HOXC8, HOXC9, HOXD11, HPDL, HPGD, HPS5, HRH1, HRH2, HROB, HS3ST3A1, HSD17B14, HSD17B2, HSF2BP, HSH2D, HSPA2, HSPA8, HSPA9, HSPB2, HSPB7, HUNK, HYAL1, HYCC2, ICA1, ICAM2, ICAM3, ICMT, ICOS, ICOSLG, ID2, ID4, IDH2, IDO1, IER3, IFFO1, IFI16, IFI30, IFIT2, IFITM10, IFT38, IFT54, IGF1R, IGFALS, IGFBP5, IGFLR1, IGLL5, IGSF10, IHH, IKZF1, IKZF3, IKZF4, IL10, IL10RA, IL12RB1, IL12RB2, IL16, IL18BP, IL18R1, IL18RAP, IL1R1, IL1RN, IL20RB, IL21R, IL32, IL34, IL36A, IL38, IL4, IL40, IL4I1, IL6R, IL7R, IMPA2, IMPDH1, INAVA, INO80C, INPP4B, INPP5K, INSIG1, INTS11, IPPK, IQGAP2, IRAK2, IRF1, IRF4, IRF8, IRX5, ISCU, ISG20, ISM1, ITGA4, ITGAE, ITGAL, ITGB2, ITGB6, ITIH1, ITK, ITLN1, ITM2C, ITPA, ITPR1, ITPRIP, ITPRIPL2, IVNS1ABP, JADE1, JADE2, JAG1, JAK3, JAKMIP1, JAML, JMJD7, JPT1, KALRN, KANK1, KANSL3, KAT8, KAZALD1, KBTBD8, KCNJ15, KCNJ2, KCNMB2, KCNT2, KCTD10, KCTD18, KCTD2, KCTD6, KDM2A, KDM2B, KDM4B, KDM4C, KDSR, KIAA0319L, KIAA0753, KIAA1614, KIAA1671, KIF18B, KIF21B, KIF2C, KIF3B, KIF4A, KIF5A, KIFC3, KITLG, KLF1, KLF12, KLF16, KLF2, KLF3, KLF4, KLF5, KLF8, KLHDC2, KLHDC7B, KLHDC9, KLHL33, KLHL35, KLHL41, KLK11, KLRK1, KMO, KPNA2, KRT1, KRT13, KRT15, KRT2, KRT31, KRT32, KRT37, KRT73, KRT8, KRT85, KRTAP12-3, KRTAP16-1, KRTAP5-3, KSR1, LAG3, LAIR1, LAMA3, LARGE2, LARS2, LASP1, LAT, LAYN, LBH, LBR, LBX2, LCN10, LCP2, LDHD, LDLRAD3, LDLRAD4, LDLRAP1, LEFTY1, LEP, LEPR, LGALS3, LGALS3BP, LGALS7, LGI4, LGMN, LGR4, LHPP, LIAT1, LILRA5, LILRA6, LILRB1, LIMA1, LIMCH1, LIMD2, LIMK2, LIMS1, LIMS2, LIN7A, LIPC, LITAF, LLGL1, LMAN1L, LMBR1L, LMNA, LMO7, LMTK1, LOXL2, LPP, LRCOL1, LRFN3, LRFN5, LRIG1, LRP5, LRP8, LRRC37A, LRRC74A, LRRC75B, LRRC8A, LRRC8D, LRRFIP2, LRRK1, LSP1, LST1, LTBP1, LTBP2, LTBP4, LTBR, LURAP1, LY6D, LY6G6C, LY86, LY9, LYL1, LYLDT1, LYNX1, LYPLA2, LYSMD2, LYST, LYVE1, MAB21L3, MAB21L4, MACF1, MACROD2, MAEA, MALT1, MAMLD1, MAN1A2, MANBAL, MAP1LC3A, MAP2, MAP2K6, MAP2K7, MAP3K10, MAP3K13, MAP3K6, MAP3K8, MAP3K9, MAP7D1, MAPK10, MAPK6, MAPT, MARCKS, MARF1, MARK1, MARK2, MARK3, MAT2A, MATCAP2, MATK, MATN2, MATR3, MAU2, MC1R, MC3R, MCM5, MCTP2, MDH2, ME3, MED11, MED15, MED24, MEF2A, MEF2D, MEIS1, MEIS2, MEPE, MET, METRNL, MFAP5, MFSD2A, MGAT1, MGAT4A, MGST2, MICAL2, MIDN, MITF, MKKS, MKNK2, MKX, MLC1, MMP25, MMP9, MND1, MNS1, MPEG1, MPHOSPH9, MPI, MPPE1, MPRIP, MRC2, MRGPRF, MRI1, MRPL10, MRPL37, MRPS10, MRPS16, MRPS18A, MRPS23, MRTFA, MS4A14, MS4A6A, MS4A7, MSANTD1, MSANTD3, MSGN1, MSI2, MSL3, MSN, MST1R, MSTO1, MTF1, MTFR1L, MTFR2, MTG1, MTHFD1L, MTHFD2, MTHFD2L, MTHFS, MTMR11, MTUS1, MUC17, MUC20, MUCL3, MXD4, MXRA7, MYB, MYBPC1, MYBPC2, MYCL, MYH9, MYL2, MYL4, MYL5, MYO18A, MYO1C, MYO5B, MYO9B, MYOM3, MYRF, NAA20, NAA40, NAGK, NAGLU, NAIF1, NANOS3, NAP1L2, NAPG, NAT1, NAT9, NAV2, NAXD, NBL1, NBN, NBR1, NCALD, NCF4, NCK2, NCOA2, NCOA3, NCOA5, NCOR2, NCR1, NCS1, NDRG1, NDRG2, NDRG3, NDST1, NDST2, NDUFA11, NDUFS8, NEDD4L, NEIL3, NEK2, NELL2, NETO2, NEURL1B, NFAM1, NFATC1, NFE2L1, NFE2L3, NFIA, NFIB, NFIC, NFIX, NFYC, NGFR, NHERF1, NHERF2, NHLH2, NHSL3, NIBAN3, NICOL1, NID1, NIN, NIPA1, NIPAL3, NISCH, NKAIN1, NKIRAS1, NKPD1, NKX2-4, NKX2-5, NKX6-3, NLGN1, NLGN4Y, NLRC5, NLRP3, NLRX1, NMBR, NMRK1, NMT1, NNMT, NOL4L, NOL6, NOL9, NOPCHAP1, NPB, NPC1, NPIPB3, NPL, NPR3, NR1H2, NR1H3, NR2F2, NR4A1, NRN1, NRXN1, NRXN2, NRXN3, NSFL1C, NSMAF, NSMF, NSUN5, NT5DC2, NTF3, NTN4, NTN5, NTNG2, NTRK1, NUB1, NUBP2, NUCB1, NUDC, NUDT12, NUDT16L1, NUDT21, NUDT5, NUP93, NUSAP1, NWD1, NXF1, OAS1, OAS3, OAZ2, OAZ3, OCLN, OGDH, OGFRL1, OR10AD1, OR10P1, OR4D1, OR4E2, OR4F21, OSBPL11, OSBPL6, OSM, OTOP3, OTUB1, OTUD1, OTUD6B, OVOL1, OXNAD1, OXR1, OXT, P2RX7, P2RY10, P2RY2, P2RY6, P3H2, P3H4, P4HA2, P4HB, PABPC1, PADI1, PAG1, PAK6, PALLD, PALM2AKAP2, PALMD, PAPOLA, PAQR4, PAQR7, PARD3, PARP11, PARP15, PARP16, PARVB, PARVG, PASK, PATL2, PAX5, PAX9, PBX1, PCARE, PCBP1, PCBP3, PCDH10, PCGF3, PCSK1, PCSK7, PCYT2, PDAP1, PDCD1, PDCD6, PDE4A, PDE4B, PDGFRL, PDK2, PDLIM2, PDLIM3, PDSS1, PDXK, PDXP, PDYN, PDZRN3, PEA15, PEAK1, PEDS1-UBE2V1, PER1, PER3, PERM1, PFKM, PGD, PGF, PGM1, PGPEP1L, PHACTR2, PHACTR4, PHB1, PHF1, PHF14, PHLDA3, PHLPP1, PHYHD1, PIEZO2, PIK3AP1, PIK3C2G, PIK3CD, PIK3CG, PIK3IP1, PIK3R1, PIK3R2, PIK3R5, PILRA, PILRB, PIM1, PIM2, PIN1, PINLYP, PIP4K2A, PISD, PITX1, PKDCC, PLA2G15, PLA2G4F, PLA2G6, PLAAT2, PLAT, PLB1, PLBD1, PLCG1, PLCG2, PLCH2, PLCXD2, PLD3, PLEK, PLEKHA4, PLEKHB1, PLEKHG1, PLEKHG2, PLEKHG3, PLEKHG4B, PLEKHH3, PLEKHO1, PLIN2, PLK1, PLXNA2, PLXNA4, PLXNB1, PLXNB2, PLXNC1, PMM1, PNKD, PNMA5, PNMT, PNOC, POLR1A, POMC, POMGNT1, POMT1, POMZP3, POP4, POU2F2, POU2F3, POU3F1, POU6F2, PPARGC1B, PPFIA3, PPFIBP1, PPFIBP2, PPIAL4D, PPIAL4G, PPM1H, PPP1R36, PPP1R37, PPP1R3F, PPP2R1B, PPP2R5C, PPP4R1, PPP6R3, PRAM1, PRDM2, PRDM7, PRDM8, PRDX1, PREX2, PRKAR1B, PRKCB, PRKCH, PRKCZ, PRLH, PRM1, PRND, PROC, PRPSAP2, PRR11, PRR5-ARHGAP8, PRR5L, PRRT1, PRRX1, PRSS1, PRSS22, PRSS3, PRUNE2, PSD4, PSMC3IP, PSME3IP1, PSMG2, PSRC1, PTAFR, PTBP1, PTCH2, PTGER1, PTP4A2, PTPN2, PTPN21, PTPN7, PTPRC, PTPRZ1, PUM2, PVRIG, PXK, PXYLP1, PYCR1, PYGB, PYHIN1, QPRT, QRFP, RAB11A, RAB25, RAB26, RAB27B, RAB30, RAB33A, RAB36, RAB38, RAB39A, RAB5C, RAB8A, RABAC1, RABGEF1, RAC2, RAD9A, RADX, RAET1E, RALGAPA1, RALGDS, RAMP1, RAN, RANBP3, RAPGEF1, RAPGEF3, RAPGEF5, RAPGEF6, RAPGEFL1, RARG, RARRES1, RASA4B, RASAL1, RASAL2, RASGRP3, RASL10A, RASSF10, RASSF5, RBFOX2, RBM15B, RBM23, RBMS3, RBPMS, RC3H1, RCAN3, RCSD1, RDH10, RECQL4, REEP4, RELT, REP15, RERE, RESF1, REXO1, RFTN1, RFX2, RGCC, RGMA, RGPD1, RGS1, RGS14, RGS3, RGS6, RHBDD1, RHBDD2, RHBDF2, RHBDL2, RHOD, RHOF, RHOH, RHOQ, RIBC1, RIN2, RIN3, RINL, RMDN3, RMI2, RMND5B, RNASET2, RNF10, RNF112, RNF128, RNF135, RNF144A, RNF166, RNF180, RNF187, RNF207, RNF223, RNF224, RNF24, RNF44, ROBO2, ROR1, RP9, RPAIN, RPAP3, RPL26, RPP30, RPS15, RPS19BP1, RPS23, RPS6KA5, RPS6KL1, RPSA2, RPTN, RRM1, RRP12, RTKN2, RTN4R, RUBCNL, RUFY3, RUFY4, RUMY1, RUNX1, RUNX2, RUNX3, RUSC2, S100A12, S1PR1, S1PR4, SAA1, SACK1D, SACK1F, SACK1G, SAMD10, SAMD7, SAMSN1, SART3, SASH1, SAT1, SATB1, SCD, SCEL, SCIMP, SCIN, SCNN1B, SCPEP1, SDCCAG8, SDR42E1, SDSL, SEL1L3, SELENON, SELENOP, SELL, SELPLG, SEMA3B, SEMA3F, SEMA4A, SEMA4C, SEPTIN9, SERHL2, SERPINB13, SERPINB4, SERPINB5, SERTAD2, SETD2, SETD4, SETD5, SETDB1, SFI1, SFTA2, SFXN1, SFXN4, SGCA, SGMS1, SGMS2, SGPP1, SH2B2, SH2D1A, SH2D3A, SH2D6, SH3BP4, SH3BP5, SH3GL3, SH3PXD2A, SH3RF2, SH3RF3, SH3TC1, SH3TC2, SHCBP1, SHE, SHISA2, SHISA5, SHISAL2A, SHKBP1, SHOC1, SHOX2, SIDT2, SIGIRR, SIGLEC7, SIGLEC8, SIGLEC9, SIM2, SIRAL2, SIRPG, SIRT7, SKI, SKIDA1, SLA, SLAMF1, SLAMF6, SLAMF8, SLC12A8, SLC13A3, SLC15A2, SLC15A3, SLC15A4, SLC16A3, SLC16A7, SLC17A5, SLC19A1, SLC1A1, SLC22A15, SLC22A23, SLC22A25, SLC22A3, SLC22A5, SLC23A1, SLC24A2, SLC25A19, SLC25A29, SLC25A34, SLC25A42, SLC25A51, SLC27A2, SLC27A3, SLC2A4, SLC2A4RG, SLC2A5, SLC2A7, SLC2A9, SLC30A2, SLC34A1, SLC35A4, SLC35B1, SLC35E1, SLC35G1, SLC37A2, SLC37A3, SLC37A4, SLC38A2, SLC38A9, SLC39A1, SLC39A10, SLC39A13, SLC43A1, SLC44A2, SLC47A2, SLC48A1, SLC4A2, SLC51A, SLC52A1, SLC60A1, SLC66A1, SLC6A1, SLC7A5, SLC7A6, SLC7A7, SLC9A1, SLC9A4, SLCO3A1, SLFN12, SLFN13, SLIT2, SMAD3, SMAP1, SMAP2, SMARCA2, SMARCA4, SMARCD2, SMC6, SMG6, SMIM11, SMIM30, SMIM8, SMKR1, SMOC1, SMPD1, SMPD3, SMYD3, SNAI1, SNAI3, SNED1, SNIP1, SNN, SNRNP27, SNRNP48, SNX10, SNX11, SNX13, SNX7, SOAT2, SOCS1, SOCS3, SORBS3, SORL1, SOS1, SOWAHC, SOWAHD, SOX15, SOX21, SOX6, SOX7, SP1, SP100, SP110, SP140, SP140L, SPACA5, SPATA18, SPATC1, SPDYE1, SPECC1L, SPG11, SPHK1, SPIB, SPIDR, SPINK5, SPMIP6, SPNS2, SPOCD1, SPOCK2, SPON2, SPPL2B, SPRING1, SPRR3, SPRTN, SPTBN2, SPTBN4, SRFBP1, SRSF4, SS18L1, SSBP2, SSH1, SSH2, SSPN, SSR1, SSTR3, ST3GAL1, ST3GAL4, ST6GAL1, ST6GALNAC5, STAC2, STAG3, STAM, STARD13, STAT1, STAT5A, STAT6, STAU2, STBD1, STEAP1, STIM1, STIP1, STK17B, STK24, STK4, STMN1, STON2, STOX1, STPG1, STS, STT3B, STX2, STX8, STXBP1, SUDS3, SULT2B1, SUN1, SUN2, SUPT4H1, SUPT7L, SURF2, SURF4, SUSD3, SUSD6, SUV39H1, SVIP, SYBU, SYK, SYNE2, SYNGAP1, SYNGR1, SYT1, SYT15, SYT17, SYTL1, SYTL3, SYTL4, TAB1, TAB2, TACC1, TACC3, TADA3, TAF1B, TAF1D, TAGLN, TAGLN2, TANC1, TANK, TAOK3, TAP2, TATDN3, TAX1BP3, TBC1D1, TBC1D10C, TBC1D16, TBC1D2, TBC1D2B, TBC1D3B, TBX21, TBX3, TBX6, TC2N, TCEA2, TCF12, TCF4, TCF7, TCOF1, TCP11L2, TCTN1, TCTN3, TDRD12, TECR, TEDDM1, TEF, TENM3, TENT4A, TEP1, TEX261, TEX44, TEX46, TFAP2B, TFIP11, TFPI, TFR2, TGFBI, TGFBR1, TGFBR3, TGIF1, TGM1, TGM2, THADA, THBS2, THEMIS2, THRA, THSD4, TIAM2, TICRR, TIGIT, TINAGL1, TJAP1, TJP3, TLCD5, TLE2, TLE3, TLE5, TLK1, TLR1, TLR10, TLR4, TLR5, TLR9, TM4SF4, TM6SF2, TMBIM1, TMC1, TMC6, TMC8, TMED1, TMED10, TMED3, TMEM116, TMEM120A, TMEM123, TMEM129, TMEM131, TMEM132A, TMEM134, TMEM154, TMEM156, TMEM17, TMEM176B, TMEM204, TMEM205, TMEM238L, TMEM240, TMEM250, TMEM268, TMEM43, TMEM45B, TMEM63B, TMEM79, TMEM86A, TMEM92, TMEM97, TMF1, TMPRSS12, TMPRSS2, TMPRSS6, TMUB2, TNF, TNFAIP2, TNFAIP8, TNFRSF13B, TNFRSF13C, TNFRSF17, TNFRSF19, TNFRSF1A, TNFRSF25, TNFRSF4, TNFRSF6B, TNFRSF8, TNFRSF9, TNFSF10, TNFSF11, TNIP1, TNIP2, TNK1, TNK2, TNNI3, TNS1, TOB1, TOGARAM2, TOMM40L, TOP3B, TOPORS, TOR2A, TOX, TOX2, TP53TG5, TP63, TPBGL, TPCN1, TPCN2, TPP1, TPPP3, TPRG1, TPTE2, TRAF1, TRAF2, TRAF3, TRAF3IP2, TRAF3IP3, TRAF4, TRAK1, TRAM2, TRAPPC10, TRAPPC14, TRAPPC3, TREM1, TREX1, TRIM14, TRIM15, TRIM27, TRIM29, TRIM47, TRIOBP, TRIP10, TRIT1, TRMT2A, TRMT44, TROAP, TRPM2, TRPS1, TSACC, TSC22D3, TSC22D4, TSEN15, TSKS, TSKU, TSLP, TSPAN13, TSPAN33, TSPAN5, TSPAN8, TSSK2, TTBK1, TTC12, TTC21A, TTC22, TTC24, TTC39A, TTC7A, TTC9, TTLL12, TTLL9, TUB, TUBA4B, TUBGCP2, TUSC1, TUSC2, TVP23C, TWNK, TXK, TXNDC2, TXNRD2, TYSND1, TYW1B, UBAC2, UBE2C, UBE2E3, UBE2L3, UBE2Q1, UBE2S, UBXN6, UCP2, UCP3, UGP2, UGT1A6, UGT8, UHRF2, ULBP2, UMODL1, UNC13D, UNK, UQCR10, USF2, USO1, USP10, USP2, USP20, USP22, USP36, USP40, UTP25, UVRAG, VANGL1, VAPA, VAPB, VARS1, VASH1, VAV3, VCAM1, VCAN, VCPKMT, VDR, VENTX, VGLL4, VIM, VIPR1, VMP1, VNN2, VPS13D, VPS45, VPS53, VRK1, VSIG10L, VSIG4, VSIG8, VWA2, WAS, WASF2, WASF3, WBP1L, WBP2NL, WDR1, WDR19, WDR33, WDR5, WDR59, WDR64, WDR76, WDTC1, WFDC3, WNT11, WNT2B, WNT3, WNT5B, WNT9B, WWP2, WWTR1, XAGE5, XG, XKR4, XKR5, XPO6, XRCC3, XRCC5, XXYLT1, YAP1, YBX3, YPEL5, YRDC, ZAP70, ZBED1, ZBTB22, ZBTB25, ZBTB32, ZBTB7A, ZBTB7B, ZBTB7C, ZC3H18, ZCCHC18, ZDHHC19, ZDHHC5, ZFAND2B, ZFHX3, ZFP36L1, ZIK1, ZKSCAN3, ZMIZ1, ZMYM1, ZMYM4, ZNF107, ZNF135, ZNF219, ZNF267, ZNF273, ZNF296, ZNF30, ZNF311, ZNF34, ZNF365, ZNF436, ZNF439, ZNF471, ZNF501, ZNF543, ZNF548, ZNF552, ZNF557, ZNF57, ZNF595, ZNF608, ZNF618, ZNF648, ZNF662, ZNF688, ZNF705A, ZNF765, ZNF768, ZNF770, ZNF775, ZNF80, ZNF821, ZNG1B, ZP3, ZPBP2, ZSWIM4, ZSWIM8, ZYX

Column: 41467_2021_24813_MOESM25_ESM.xlsx-Sup_Fig_6a-Unnamed_7
Genes (1505): A1BG, A3GALT2, A4GALT, ABAT, ACAP1, ACOXL, ACP5, ACP6, ACSF3, ACTBL2, ACTG1, ACTN4, ADA, ADAD2, ADAM19, ADCY7, ADGRE1, ADGRG1, ADGRL2, ADORA1, ADORA2A, AEN, AFDN, AGAP1, AGAP2, AGER, AGPAT3, AGTRAP, AIF1L, AKAP1, AKAP13, AKAP7, AKNA, AKR1B1, AKR1E2, ALDH1A3, ALDH3B2, ALG10B, ALKBH3, ALOX15, ALPK2, ALPL, ALX1, AMDHD1, AMFR, AMOTL1, AMPD3, ANG, ANKK1, ANKMY1, ANKRD40CL, ANKRD46, ANKRD55, ANO1, ANO2, ANP32E, ANTXR1, ANXA2, ANXA4, ANXA6, AOPEP, AP3B2, AP4E1, APAF1, APBB1, APBB1IP, APOBEC3H, ARAP2, ARF6, ARFGAP2, ARHGAP12, ARHGAP23, ARHGAP45, ARHGAP9, ARHGEF16, ARHGEF18, ARHGEF28, ARK2C, ARL11, ARL4A, ARL4C, ARL9, ARMC2, ARPC5L, ARRB2, ARRDC2, ARSI, ARSJ, ARTN, ASB13, ASB2, ASCC2, ASMTL, ASXL2, ATAD3A, ATF7IP, ATG2A, ATG9B, ATL2, ATM, ATP11A, ATP1B3, ATP2C1, ATP6V0E2, ATP8B2, ATP9A, AURKB, B4GALNT1, B4GALNT3, B4GALNT4, BACE2, BAGE3, BAHD1, BAMBI, BANF2, BAZ2B, BCAS1, BCAT1, BCKDK, BCL7A, BEND6, BEX3, BEX5, BHLHA15, BID, BIN2, BIRC3, BIRC5, BLK, BLVRA, BMP7, BMPER, BMPR1B, BNC2, BOC, BPIFB4, BTF3L4, BTG1, BTNL9, C10orf105, C11orf24, C12orf56, C16orf78, C1QTNF1, C1S, C1orf115, C1orf162, C2orf69, C3orf18, C9orf50, CA14, CABCOCO1, CACHD1, CACNA1B, CACNA1C, CACNA1D, CACNA2D4, CACNB2, CALHM2, CAMTA1, CAP1, CAP2, CAPN12, CAPS, CARNS1, CASTOR1, CASZ1, CAV1, CAV2, CBARP, CBFA2T3, CBR4, CBS, CBX2, CBY2, CCDC154, CCDC163, CCDC185, CCDC24, CCDC33, CCDC57, CCDC66, CCDC88C, CCDC89, CCDC92, CCL24, CCL4, CCM2, CCN1, CCNB1, CCND1, CCR2, CCR6, CD101, CD1D, CD2, CD22, CD226, CD247, CD276, CD28, CD37, CD3D, CD3G, CD47, CD5, CD6, CD7, CD72, CD79A, CD79B, CD83, CD86, CDC14A, CDC25B, CDC25C, CDC42EP3, CDC42SE2, CDH13, CDH20, CDH8, CDK1, CDK18, CDK5R1, CDK5RAP1, CDK6, CDKN1B, CDRT15L2, CDV3, CELF2, CENPA, CENPE, CENPF, CENPX, CFAP251, CFAP53, CFL1, CGNL1, CHCHD3, CHD7, CHML, CHODL, CHRAC1, CHRDL2, CHRM3, CHRNB1, CHST11, CIBAR1, CIDEC, CIITA, CISD3, CISH, CIZ1, CLASP1, CLASRP, CLCN7, CLDN10, CLEC17A, CLEC2D, CLIC3, CLIC5, CLK3, CLMP, CLPB, CLPSL2, CLSTN1, CLXN, CMIP, CNKSR2, CNN2, CNTNAP1, COA6, COL11A2, COL16A1, COL18A1, COL1A2, COL20A1, COL26A1, COL27A1, COL5A1, COL6A2, COL9A2, COLEC11, COPS8, COTL1, CPLANE1, CPNE2, CPQ, CPT1C, CPXM2, CR1, CRACR2B, CRBN, CRIM1, CRISPLD2, CRK, CRTAM, CRY2, CRYAA, CRYBB3, CSF2RB, CSK, CSNK1D, CSNK1G2, CSRP1, CST3, CTAGE1, CTNNB1, CTSB, CTSK, CTSW, CUL2, CXCL2, CXCR3, CXCR5, CXXC4, CYB561A3, CYB5R2, CYP2A6, CYP2D6, CYP2U1, CYP4F22, CYP4X1, CYTH4, DAAM1, DAAM2, DAD1, DAPK2, DAPL1, DCTD, DDAH2, DDR2, DDX1, DDX19B, DDX6, DEF6, DEFB108B, DENND2D, DENND3, DEPDC1, DEPP1, DEUP1, DGKA, DGKD, DGKG, DGKI, DHX58, DIABLO, DIP2A, DIPK1B, DISC1, DISP2, DLL1, DLX1, DLX2, DLX4, DMRT2, DMTN, DNAJC16, DNAJC25, DNMT1, DNMT3B, DOCK8, DOK6, DOLPP1, DOP1A, DPEP2, DSP, DST, DTNB, DTX1, DTX2, DUS3L, DUSP10, DUSP15, DUSP5, DVL1, DYNC1I1, DYRK1A, DYRK1B, DYRK4, DZANK1, EBAG9, ECE1, ECSCR, ECT2, EDIL3, EDNRA, EGFR, EGLN2, EHD1, EID3, EIF2B3, EIF3M, EIPR1, ELAPOR1, ELOF1, EMILIN1, EML1, EML6, ENO2, ENOX1, EOMES, EPB41L1, EPG5, EPHA6, EPHB4, EPHX1, EPN1, EPS15L1, EPSTI1, ERGIC1, ERRFI1, ESRP2, ETFRF1, ETNK1, ETS1, ETV3L, ETV4, EVL, EXOC6, FABP6, FADS2, FADS3, FAM153A, FAM163A, FAM177A1, FAM228A, FAM229A, FAM9C, FAR2, FARP1, FBF1, FBLN1, FBLN2, FBLN5, FBLN7, FBN2, FBXL12, FBXO2, FBXO25, FBXO5, FBXW7, FCHO1, FCRL3, FCRLB, FDFT1, FFAR4, FGD2, FGD3, FGF11, FGF14, FGF9, FGFR1, FGFRL1, FGG, FGGY, FITM1, FIZ1, FKBP9, FLAD1, FLNA, FLRT2, FLT4, FMNL3, FN3KRP, FNBP1, FNDC1, FNDC9, FOXC1, FOXC2, FOXD3, FOXE3, FOXF2, FOXI2, FOXL1, FOXP4, FRMD1, FRMD4A, FRY, FSCN1, FTCD, FXYD3, FYB1, FZD2, GAB2, GABRP, GAL, GALNT9, GAPDH, GAREM2, GAS1, GAS2, GBX2, GCDH, GCNT2, GDF7, GDI2, GDPD5, GEMIN6, GGA2, GGTLC2, GINM1, GINS1, GLB1, GLB1L3, GLDN, GLI2, GLRB, GLRX, GMEB2, GNAL, GNB5, GNG2, GNGT1, GNL1, GOLGA3, GORAB, GP6, GPC1, GPC2, GPR146, GPR158, GPR176, GPR20, GPR25, GPR35, GPR39, GPR45, GPR65, GPR68, GPRASP1, GRAMD1A, GRAMD4, GRAP2, GRB7, GRHL2, GRIP2, GRK6, GRM7, GRN, GSTM3, GTF2I, GUCA2A, GXYLT2, GZMB, GZMH, GZMM, H1-5, H2AC16, H2BC17, H3C12, H3C14, H3C8, HACD3, HADHA, HAND2, HAS2, HCAR1, HCRTR1, HDAC7, HDAC9, HECTD4, HENMT1, HERPUD1, HEXD, HEY1, HGSNAT, HHAT, HIPK1, HK2, HKDC1, HLA-DQA1, HLA-F, HLA-G, HMBS, HMCN1, HMGA2, HNF4A, HNRNPUL1, HOXA10, HOXA6, HOXB3, HOXB7, HOXC10, HOXC4, HOXC6, HOXC9, HOXD11, HOXD13, HPCA, HPDL, HPS1, HROB, HSH2D, HSPB6, HSPB7, HSPBP1, HSPG2, HUNK, IARS1, ICA1, ICAM2, ICAM3, ICOSLG, IFFO1, IFI30, IFITM10, IFNL3, IFT22, IGF1R, IGF2BP1, IGF2BP3, IGFBP5, IGFLR1, IGLL5, IGSF6, IKZF1, IL10RA, IL11, IL12RB1, IL16, IL18RAP, IL1R2, IL21R, IL2RA, IL32, IL4, IL7R, INPP1, INPP4B, INPPL1, IP6K2, IQGAP2, IQSEC3, IRAG1, IRF2, IRF4, IRF5, IRF7, IRF8, IRX1, IRX4, IRX6, ISCU, ISG20, ITGA4, ITGAE, ITGAL, ITGB1, ITGB2, ITK, ITLN1, ITM2A, ITM2C, IVD, IVNS1ABP, JADE2, JAG1, JAML, KATNAL1, KBTBD8, KCNA3, KCNF1, KCNH5, KCNK16, KCNQ1, KCNS3, KCTD1, KCTD18, KCTD5, KDELR3, KDM2B, KDM4C, KDM8, KDR, KIAA1217, KIAA1614, KIF12, KIF20A, KIF21B, KIF26B, KIF2C, KIF4A, KLF15, KLF3, KLF6, KLHDC7B, KLHL26, KLHL29, KLHL32, KLHL35, KLHL41, KNSTRN, KPRP, KRI1, KRT17, KRT2, KRT5, KRT73, KRT74, KRT86, KRTAP12-3, KRTAP16-1, L3MBTL1, LAIR1, LAMA3, LAMTOR4, LARGE2, LASP1, LAT, LBH, LBR, LCN10, LCN8, LENG8, LEPR, LEPROTL1, LFNG, LGR6, LHPP, LILRB1, LIMD2, LIMS2, LIPT2, LLGL2, LNPEP, LOC728392, LPCAT1, LPCAT3, LPP, LRCOL1, LRFN3, LRFN5, LRIG1, LRP12, LRP1B, LRP8, LRRC3, LRRC37A, LRRC55, LRRC8D, LRRK1, LSM4, LSP1, LST1, LTBP4, LY6K, LY9, LYAR, LYL1, LYST, MAB21L4, MACROD2, MACROH2A2, MAD2L2, MAFB, MAGEA9B, MAL, MAMDC2, MAN1C1, MAP1LC3A, MAPK13, MAPK4, MAPK8IP3, MAPT, MARF1, MARK2, MATCAP2, MBOAT4, MCAM, MCF2L, MCM5, MDFI, MED15, MEIS1, MESP1, MESP2, METTL21A, MFAP5, MFSD11, MGA, MGAT4A, MGME1, MGST1, MICAL2, MICAL3, MIDEAS, MIGA2, MITF, MKRN2, MKRN3, MLC1, MLNR, MMP2, MMRN1, MNS1, MPHOSPH9, MPRIP, MRC2, MRGPRF, MRM1, MRPL1, MRPL37, MRPS18A, MRPS23, MRTFA, MS4A1, MSANTD1, MSL3, MSR1, MSX2, MT1M, MTERF4, MTHFD1L, MTMR11, MYCN, MYH9, MYL12A, MYL2, MYL4, MYLK3, MYO9B, NAA16, NAALADL2, NAIF1, NBN, NBPF15, NBPF6, NBPF8, NDST1, NDUFS8, NEDD4L, NEK2, NEK7, NETO2, NEUROD2, NEXN, NFATC1, NFATC3, NGFR, NHERF2, NIBAN1, NIBAN3, NID1, NIN, NIPAL3, NKX2-4, NKX3-2, NKX6-3, NLGN1, NLRC5, NLRP3, NLRP7, NME3, NMRAL1, NNMT, NOCT, NOL9, NOS1AP, NOS3, NOSIP, NPIPB3, NPM2, NR2F1, NR4A1, NRN1, NRROS, NRXN1, NRXN3, NSFL1C, NSMF, NT5M, NTF3, NTF4, NTNG2, NTRK1, NTRK3, NTSR1, NUB1, NUBP2, NUDT10, NUDT12, NUDT16L1, NUP85, NUP93, NUPR1, NXNL2, OAZ3, ODAD2, OGDH, OGFRL1, OOEP, OPA3, OR4D1, OR4D2, OR4E2, OR4F21, OSBPL3, OSBPL6, OSM, OSR1, OSR2, OTUB2, OTX1, OXNAD1, OXT, P2RY10, P2RY11, P3H2, PACS1, PACSIN1, PALLD, PALM2AKAP2, PANX2, PAQR5, PARD3B, PARP1, PARP11, PARP15, PARVB, PARVG, PATL2, PAX3, PAX5, PBX4, PCBP1, PCDHB11, PCDHGA4, PCNX2, PCOLCE2, PCSK7, PDCD1, PDCD11, PDE4B, PDE7B, PDE9A, PDGFC, PDGFRA, PDLIM3, PDLIM4, PDPR, PDSS1, PDXK, PDZRN3, PEAK1, PFKFB2, PGAM5, PGCKA1, PHB1, PHF20, PHF24, PHLDB1, PHLPP1, PIGS, PIK3C2B, PIK3CD, PIK3IP1, PIK3R1, PILRB, PIM1, PIM2, PIN1, PINX1, PIP4K2A, PLA2G15, PLBD1, PLCB2, PLCH2, PLCXD2, PLD4, PLEKHA4, PLEKHB1, PLEKHG1, PLEKHG3, PLEKHG4B, PLEKHG6, PLEKHH3, PLET1, PLIN2, PLPP4, PLPPR4, PLXNA4, PLXNB2, PLXNB3, PMP22, PNMA3, PNMA5, PNOC, PNP, PNPLA3, PNPO, POLB, POLR1A, POMC, POPDC3, POTEF, POU2F1, POU2F2, POU6F2, PPFIBP1, PPIAL4F, PPIAL4G, PPP1R14C, PPP1R2, PPP1R3F, PPP6R3, PRDM2, PRDM4, PRDM6, PRDM8, PRELP, PRKAG2, PRKCG, PRKCH, PRKCZ, PRKG1, PROC, PROKR1, PRR11, PRR18, PRRX1, PRSS1, PRSS21, PRSS23, PRSS3, PRTFDC1, PSD4, PSMA8, PTAFR, PTCH1, PTCH2, PTH1R, PTH2R, PTPN21, PTPN7, PTPRC, PTPRM, PTPRU, PTPRZ1, PVRIG, PXYLP1, PYGL, PYGM, QTMAN, R3HCC1L, RAB11FIP3, RAB30, RAB33A, RAB35, RABGAP1L, RAC2, RAD51B, RALGAPA1, RAMP1, RANBP3, RAP1GAP, RAPGEF1, RAPGEF4, RAPGEF6, RARA, RARRES1, RASA4, RASA4B, RASAL1, RASD1, RASD2, RASGRP3, RASL10B, RASSF9, RAVER1, RBP1, RCAN3, RCSD1, RELT, RESF1, REXO1, RFX1, RGCC, RGPD1, RGS10, RGS3, RHBDD1, RHBDD2, RHBDF2, RHBG, RHOH, RHOU, RIBC2, RIN2, RINL, RIPOR1, RIPOR2, RIPPLY3, RMI2, RNASE10, RNF10, RNF125, RNF135, RNF144A, RNF166, RNF19A, RNF19B, RNF4, ROPN1B, RP9, RPS19BP1, RPS23, RRP12, RTN4R, RUBCNL, RUFY3, RUMY1, RUNX1, S1PR1, S1PR3, S1PR4, SAA1, SACK1D, SAMD3, SAMD7, SAP30BP, SARAF, SAT1, SATB1, SBF1, SCD, SCIMP, SCIN, SCPEP1, SDF4, SDR42E1, SEC11C, SEC14L6, SEC22C, SEC63, SELL, SELPLG, SEMA4C, SEMA4G, SEMA6A, SEMA6D, SEPTIN4, SEPTIN9, SERHL2, SERPINA9, SERPINE1, SERPINF1, SETD2, SF1, SFI1, SGSM3, SH2B2, SH2D6, SH3BP1, SH3BP5, SH3RF1, SH3TC2, SHFL, SHISA2, SHISA8, SHISAL2A, SIDT2, SIGLEC15, SIK3, SIRT7, SLAMF1, SLAMF6, SLC12A8, SLC14A2, SLC15A4, SLC16A7, SLC1A3, SLC22A11, SLC22A5, SLC24A2, SLC25A1, SLC25A19, SLC25A29, SLC25A42, SLC25A51, SLC27A3, SLC2A11, SLC34A2, SLC35E1, SLC35E2B, SLC37A3, SLC39A10, SLC39A14, SLC44A2, SLC47A2, SLC4A3, SLC5A9, SLC7A6, SLC9A1, SLFN12L, SLIT2, SLIT3, SMAD3, SMAD7, SMARCA2, SMARCD2, SMARCD3, SMCO1, SMOX, SMYD3, SNAI3, SNAP25, SNAPC4, SNN, SNTG2, SNUPN, SNX11, SNX13, SNX29, SNX32, SNX7, SOAT2, SOCS3, SORBS3, SORD, SORL1, SOS1, SOWAHD, SOX11, SOX9, SP100, SP110, SP140, SP2, SP3, SP9, SPACA5, SPACDR, SPATA18, SPATS1, SPEG, SPG11, SPG7, SPHK1, SPMIP6, SPMIP8, SPON2, SPPL2B, SPRED1, SPRTN, SPRY2, SQOR, SRC, SRP72, SRRM3, SRXN1, SSBP2, SSR1, ST3GAL4, ST6GAL1, ST6GALNAC5, ST7, STAC2, STAG3, STAR, STAT1, STAT5A, STK17A, STK17B, STRIP1, STS, STXBP1, SULF2, SULT1C4, SUN5, SUPT7L, SUSD1, SUSD3, SVIP, SYBU, SYCP3, SYK, SYNE2, SYNGAP1, SYNM, SYNPO2, SYT1, SYT12, SYT13, SYT8, SYTL3, SYVN1, TACO1, TACR1, TAGAP, TAGLN, TAGLN2, TAL1, TBC1D10C, TBC1D3, TBCD, TBL1XR1, TBR1, TBX21, TBX3, TC2N, TCAP, TCF19, TCF4, TCF7, TCTN1, TCTN3, TDRD10, TENM3, TEP1, TEX14, TGFB1I1, TGFB3, TGFBI, TGM2, THBS2, THBS4, THEM5, TIAM1, TICRR, TIGD6, TINCR, TIPE2, TJP2, TKTL1, TLE3, TLK1, TLR9, TMC6, TMC8, TMCO5A, TMED1, TMEM116, TMEM121, TMEM121B, TMEM123, TMEM131, TMEM132A, TMEM138, TMEM154, TMEM156, TMEM158, TMEM176B, TMEM202, TMEM212, TMEM250, TMEM43, TMEM45A, TMEM45B, TMEM65, TMPRSS13, TMPRSS6, TMT1B, TNC, TNF, TNFAIP3, TNFRSF13B, TNFRSF13C, TNFRSF17, TNFRSF19, TNFRSF25, TNFRSF6B, TNK1, TNNC2, TNNT1, TOB1, TOGARAM2, TOP3B, TP53TG3D, TP53TG5, TP73, TPBGL, TPCN1, TPCN2, TPM1, TPM4, TRAF1, TRAF2, TRAF3, TRAF3IP2, TRAF4, TRAFD1, TRAM1L1, TRAM2, TREH, TRIM34, TRIM62, TRMT2A, TROAP, TRPC7, TRPM2, TSC22D3, TSHZ2, TSHZ3, TSPAN11, TSPAN15, TSPAN3, TSPAN33, TSSC4, TTBK1, TTC24, TTC39C, TTC7A, TTLL4, TTLL9, TTYH1, TUBA1C, TUSC1, TUSC2, TWNK, TXK, TXLNB, UBAC2, UBALD2, UBE2C, UBE2I, UBR4, UBTF, UCHL1, UCP2, UCP3, UMODL1, UQCC2, USP20, USP36, USP54, UVRAG, VAPA, VASH2, VAX2, VCAN, VGLL4, VIPR1, VIT, VMA22, VMAC, VOPP1, VPREB1, VSIG10L, VSIG2, VSIG4, VSTM2L, VSX1, WAS, WDFY4, WDPCP, WDR38, WDR62, WDR90, WDTC1, XAGE5, XDH, XPO6, XXYLT1, YWHAQ, ZAP70, ZBTB32, ZBTB38, ZC3H12D, ZCCHC18, ZDHHC11, ZFAND2B, ZFP14, ZFP28, ZFP36L1, ZFPM2, ZIK1, ZNF132, ZNF136, ZNF143, ZNF185, ZNF23, ZNF257, ZNF273, ZNF319, ZNF331, ZNF34, ZNF365, ZNF418, ZNF439, ZNF471, ZNF488, ZNF491, ZNF501, ZNF506, ZNF532, ZNF568, ZNF574, ZNF595, ZNF609, ZNF610, ZNF618, ZNF738, ZNF764, ZNF775, ZNF790, ZNF80, ZNF808, ZNF835, ZP3, ZPBP2, ZSCAN5A, ZSWIM2, ZZEF1
